Paper: PMC10887918
Gene lists read by software from the paper's tables and supplementary files (Rummagene). Names were converted to human gene symbols, whatever the organism studied; row order is not kept.

Column: genes-15-00229.nxml-Table_1-Candidate_Gene
Genes (7): CAPN1, FADS1, GPRIN3, GRID2, PYGM, SYT7, SYVN1
